Paper: PMC6684612
Gene lists read by software from the paper's tables and supplementary files (Rummagene). Names were converted to human gene symbols, whatever the organism studied; row order is not kept.

Column: 41408_2019_221_MOESM2_ESM.xlsx-Supp_9-Supplementary_Table_9_Highly_expressed_genes_FPKM_100_and_frequency_of_mutations_n_681
Caption: Relating Clinical Outcomes in Multiple Myeloma to Personal Assessment of Genetic Profile Study (CoMMpass, IA**1**)  Supplementary Tables
Genes (254): RGS2, FTL, SHOX2, TNFAIP3, CHST2, ODC1, GAPDH, SRSF7, DDIT4, P4HB, RPL13, MS4A1, ISG15, LGALS1, MARCKS, EEF1A1, OAZ1, IRF7, UBL5, RPS21, VIM, RPL24, ID1, SPCS3, SAT1, SIK1, RPL18, CD40, UBALD2, BIRC3, RPL34, PHLDA1, GPR50, SRP14, AZGP1, RPL4, RPL19, DKK1, SDF2L1, RNASE1, PREB, MZB1, CD14, RPL3, LAMP5, PPP1R15A, RABAC1, AQP3, CCL4, RPL18A, NES, SOCS3, RPL23, APOE, RPS3, PFDN5, HBD, RPL21, YPEL5, HSPA5, DNAJB9, H2AZ1, RPLP0, RPS12, IRAK1, MT1G, LGALS3BP, SLC25A5, UBC, BST2, HBB, RNASE2, RHOB, FIBIN, ATF4, PIM1, RPS28, PTGS2, KLF6, TMSB4X, IL2RG, TRIB1, JUND, HSP90B1, MMP9, MT1E, HSPA8, ICAM3, RBM3, IFI27, LMNA, RPL6, ITGB7, RPL10, RPL8, RACK1, TMT1A, ANXA1, OTUD1, RPS3A, CCNL1, CTSB, SPP1, ZFP36L1, RPS15, EIF4G2, RPL13A, GPX1, S100A12, UTS2R, UTP3, IER5, H1-0, GLUL, RPS5, KLF2, SLAMF7, UQCRQ, PTMA, PSMB4, CYBA, RPS26, RPS20, TM7SF2, PBXIP1, RPS2, PIM2, TXNIP, TPT1, JUN, RPL7, LAG3, SRPRA, TMED9, RPL37, HSP90AB1, ITM2C, RPS19, RPL39, XBP1, SPCS1, PMAIP1, DUSP2, ARID5A, VPREB3, DDOST, DPP7, SRGN, COX7C, S100A4, CDV3, CD74, MCL1, CCN2, PRR15, EEF1B2, RPL11, MYL6, RPS27A, H2BC21, HERPUD1, RPS27, MT2A, RPLP2, FAU, SDC1, RPL9, PSAP, NFKBIA, GADD45A, C1QB, RPL12, GSTP1, RGS1, ID2, CCR2, RPLP1, H2AC20, ACTG1, TUBB4B, H2AC8, RPS14, HBA1, CD79B, BTG1, OST4, RPS7, DUSP5, RPS11, PIM3, RPL41, CITED2, H1-2, MDK, RPL10A, ARF6, SPAG4, BTG2, KLF4, HNRNPA2B1, ACADVL, GADD45B, CXCR4, SFRP2, NOP53, EGR1, DERL3, ID3, KLF10, RPS6, CALR, RNASE3, IRF1, PDIA2, EIF5, ZFP36, RPL5, MANF, HNRNPH1, HMOX1, DPM3, EEF2, B2M, RNASE6, SYNGR2, HMGB2, RPL7A, SSR4, CCND2, ATP5F1E, PLD4, C16orf54, RPSA, CD1D, RPL35, CCL3, PDK4, FCRLA, H1-10, SF3B5, SLC25A6, RPS13, DDX5, FOS, H3-3B, MC4R, RPL14, EIF4A2, PFN1, ADM, HSPB1, HYOU1, FKBP2, RPS16

Column: 41408_2019_221_MOESM2_ESM.xlsx-Supp_9-Unnamed_5
Caption: Relating Clinical Outcomes in Multiple Myeloma to Personal Assessment of Genetic Profile Study (CoMMpass, IA**1**)  Supplementary Tables
Genes (64): UBC, RPS6, PRICKLE4, DDX5, ARID5A, RPS12, PSAP, SRSF7, PTGS2, ADM, BTG1, ANXA1, ZFP36L1, EEF1A1, ACTG1, HBA1, RPS25, SDF2L1, DUSP1, DNAJB9, ID2, TMSB4X, RPL5, KLF2, CD40, GAPDH, DKK1, TPT1, BIRC3, XBP1, HMOX1, DUSP2, EIF4A2, SRSF2, EGR1, PIM2, SPCS3, JUNB, PBXIP1, NFKBIA, TRIB1, PPP1R15A, HSPA8, RPL4, SIK1, EEF2, PIM1, ZFP36L2, CXCR4, BTG2, TXNIP, HSPA5, SLAMF7, ATF4, PDK4, CTSB, MS4A1, DDOST, ICAM3, CCNL1, MARCKS, RPS15, HSP90B1, PMAIP1

Column: 41408_2019_221_MOESM2_ESM.xlsx-Supp_13-Supplementary_Table_13_Genes_affected_by_kataegis_and_their_frequency
Caption: Relating Clinical Outcomes in Multiple Myeloma to Personal Assessment of Genetic Profile Study (CoMMpass, IA**1**)  Supplementary Tables
Genes (69): RPS11, TYMP, OR5AR1, PLEKHG1, INPP4B, OR10G8, SYBU, TRMT9B, AKR1C2, FMNL1, DEF8, FAM81A, WFDC9, WNT5B, CREBRF, WNT2, ZFP36L1, MYO1E, SDK2, ZNF292, FZD2, IL17RA, CCND1, SLC44A2, PPRC1, SPTLC2, YIPF2, AKR1C1, BCL7A, STAT5B, PSD, VPS8, PRR14L, ZBTB39, CFAP46, NLRC5, ATG16L1, EGLN1, MAX, TECPR2, ERC1, RHCE, OSGIN2, SHANK2, RSPRY1, COL1A1, RNF150, GAPVD1, IFTAP, CLSTN3, CLNK, DTX1, BMP6, OR1S2, NAV2, BIRC3, AEN, CTDSP2, TIMM29, CILK1, DOC2A, RUNDC3A, MAF, ARHGAP27, CCND3, ZRANB3, NFKB2, MERTK, MUC16

Column: 41408_2019_221_MOESM2_ESM.xlsx-Supp_18-Supplementary_Table_18_Driver_genes_significantly_preferentially_targeted_by_certain_mutational_processes_Q_0_05
Caption: Relating Clinical Outcomes in Multiple Myeloma to Personal Assessment of Genetic Profile Study (CoMMpass, IA**1**)  Supplementary Tables
Genes (7): DNAH5, TP53, EGR1, CCND1, MAX, H1-4, TENT5C
